Paper: PMC5243907
Source: Rummagene, which extracts columns of genes from supplementary tables. Genes are given as human symbols even where the study used another organism, and not in the table's order.

Column: 10048_2016_502_MOESM1_ESM.docx-0-GENE
Caption: 230 variants in 162 different genes that met our criteria for candidate causality (Supplementary **Table 1a**)  (DOCX 44 kb)
Genes (135): RSPH4A TOMM20 SP7 MRPL46 ZBTB4 TRMT1 UTRN NRROS VIM ITGB3BP LAMA4 CEP135 YARS2 PKHD1L1 IRF2BP1 TGDS PARP14 SCNN1B SLK SLC12A3 CCNDBP1 TAOK1 SLC29A3 ZC3H6 PRSS33 TRIOBP PML ULK3 NFKBIZ UCHL1 CAPZA2 PALM SSC5D S100PBP SPATA21 RNASEH2B CSNK2A2 PLEC VANGL2 GALNT13 RIN2 RXFP3 TNS2 MBIP THEM4 YWHAE CADM2 BLOC1S4 USP34 ADGRL1 SYNJ1 ARHGAP20 SPEN PPM1E SLC35F5 SLC25A46 KIF20B KIF26A HDAC10 TAF6L IL17B NSG2 KCNA4 ANXA7 CYP11B2 HOXC13 CD14 RBM10 TBXA2R PRR12 EBF1 STOML1 AHNAK CRBN SPACA1 NID1 ESD ADGRB2 ROR2 ATP13A2 GLB1 MAPKAPK2 GPAA1 KCNF1 TJP3 ASPG PIGN MRGPRG MEAF6 TRIM23 HR CDK18 FAM131A LONRF3 SMAD6 DLL1 ASIC4 SLC49A4 NUDT6 TMEM151A RAP1A USP25 FBRSL1 LRRC45 DCTN6 BLTP1 TMCC2 BRWD1 MYO5A LRPPRC WNT5B GEM FFAR1 SEPTIN1 FRYL TMPRSS9 SOX30 ACOXL TGFA GPRASP1 SLC30A1 TSLIG3A COP1 FTH1 PLBD2 FAM120C CCDC40 FAF1 WDR36 LRRC27 EID1 ADAMTS15 BEGAIN NF1 RRP1B

Column: 10048_2016_502_MOESM1_ESM.docx-1-GENE
Caption: 230 variants in 162 different genes that met our criteria for candidate causality (Supplementary **Table 1a**)  (DOCX 44 kb)
Genes (38): GPR83 ACTR5 TENM1 PHLPP1 ECHDC2 MIGA1 CNNM3 RAB12 KCNQ3 INAFM1 TTC39A KIF12 S1PR5 TMEM70 RIN3 PIGN ATP8B3 TRIM44 WHRN MIER2 SHISA2 APOB ADAMTS19 PRDM12 CSN1S1 ZMIZ2 GTF3C1 ARHGEF26 PLK5 PKD1L3 LATS1 MAP3K15 FBXO45 P3H3 JMJD8 DENND10 CABLES2 MAST3
